Paper: PMC4656040
Source: Rummagene, which extracts columns of genes from supplementary tables. Genes are given as human symbols even where the study used another organism, and not in the table's order.

Column: v1.xml-Table_3-Human_gene
Genes (44): ABCG2, ACSS1, ACSS2, ACTL6A, ACTL6B, ADCY1, ADH1A, ADH1B, ADH1C, AKT1, AKT2, AKT3, ALK, ARF6, ARFIP1, ARFIP2, ARID1A, ARID1B, ARID2, ARL6IP5, ATP12A, ATP1A1, ATP1A2, ATP1A3, ATP1A4, ATP4A, AUTS2, BBS1, BMAL1, BMAL2, BRD7, BRD9, CASK, CDC42, CHAT, CHP1, CHP2, CHRNA1, CHRNA2, CHRNA3, CHRNA4, CHRNA6, CHRNB2, CHRNB4

Column: v1.xml-Table_3-Human_gene_1
Genes (45): CLIC1, CLIC2, CLIC3, CLIC4, CLIC5, CLIC6, COX6C, CRYAA, CRYAB, CSAD, CSNK1A1, CSNK1D, CSNK1E, CTBP2, DBH, DGKQ, DLG1, DLG2, DLG3, DLG4, DNM1, DNM2, DNM3, DPF1, DPF2, DPF3, DRD1, DRD5, DUSP10, EGFR, EI24, EPS8, EPS8L1, EPS8L2, EPS8L3, ERBB2, ERBB3, ERBB4, FADS1, FADS2, FADS3, FBRSL1, FGFR1, FGFR2, FGFR3

Column: v1.xml-Table_3-Human_gene_2
Genes (45): FGFR4, FOXO1, FOXO3, FOXO4, FOXO6, FST, FSTL3, GABBR1, GAD1, GAD2, GADL1, GFI1, GFI1B, GPC2, GPC3, GPC4, GPC5, GPC6, GPR84, GRIN1, HNF4A, HNF4G, HOMER1, HOMER2, HOMER3, HPGD, IGF1R, INSR, INSRR, IRS1, IRS2, IRS4, ITGB1, ITGB2, ITGB3, ITGB5, ITGB7, KCNMA1, KCNQ1, KCNQ2, KCNQ3, KCNQ4, KCNQ5, KCNU1, LFNG

Column: v1.xml-Table_3-Human_gene_3
Genes (45): LMO1, LMO2, LMO3, LTK, MADD, MAP4K1, MAP4K2, MAP4K3, MAP4K5, MAPK1, MAPK10, MAPK3, MAPK8, MARK1, MARK2, MARK3, MARK4, ME1, ME2, ME3, MFNG, MTNR1A, MTNR1B, MYL1, MYL3, MYL4, MYL6, MYL6B, NALCN, NAT10, NCAM1, NCAM2, NPY, NPY1R, NPY2R, NPY4R, PBRM1, PCSK2, PDPK1, PER1, PER2, PER3, PHF10, PIK3CA, PIK3CB

Column: v1.xml-Table_3-Human_gene_4
Genes (45): PIK3CD, PIK3CG, PIK3R1, PIK3R2, PIK3R3, PPIA, PPIF, PRAF2, PRKACA, PRKACB, PRKACG, PRKAR2A, PRKAR2B, PRKCH, PSMD1, PTEN, RAB3A, RAB3B, RAB3C, RAB3D, RAC1, RAC2, RAC3, RFNG, RHBDL1, RHBDL2, RHBDL3, RHEB, RHEBL1, RHOA, RHOB, RHOC, SCAP, SDC1, SDC2, SDC3, SDC4, SGK1, SGK2, SIRT1, SIRT3, SLC18A1, SLC18A2, SLC32A1, SLC6A2

Column: v1.xml-Table_3-Human_gene_5
Genes (45): NHERF1, NHERF2, SLC6A3, SMARCA2, SMARCA4, SMARCC1, SMARCC2, SMARCD1, SMARCD2, SMARCD3, SMARCE1, SREBF1, SREBF2, STX1B, STX2, STX3, STX4, STXBP1, STXBP2, STXBP3, SYN1, SYN2, SYN3, TAF4, TAF4B, TAOK1, TAOK2, TAOK3, TBX20, TH, TIMELESS, TPH1, TPH2, TRPV1, TRPV2, TRPV3, TRPV4, TRPV5, TRPV6, UGDH, UNC13A, UNC13B, UNC13C, UNC79, UNC80

Column: v1.xml-Table_4-Human_gene
Genes (51): ADH1A, ADH1B, ADH1C, ALDH1A1, ALDH1B1, ALDH2, ALDH5A1, ALK, ARL6IP5, AUTS2, BMAL1, BMAL2, BRD7, CHRNA1, CHRNA2, CHRNA3, CHRNA4, CHRNB2, CHRNB4, CTBP2, DBH, DLG1, DLG4, DRD1, DRD5, GABBR1, GAD1, GAD2, GPC5, GRIN1, IGF1R, ITGB2, KCNMA1, KCNQ5, LMO1, MARK1, NALCN, NCAM1, NPY, NPY2R, PER2, PIK3R1, SLC18A2, SLC6A2, SLC6A3, SMARCA2, TH, TPH1, TPH2, TRPV1, UNC79
